Source: Rummagene, which extracts columns of genes from supplementary tables. Genes are given as human symbols even where the study used another organism, and not in the table's order.

Genes (539): SCD5, HS3ST2, GRIK1, SLFN12L, AKNA, CPEB4, SYNPO2, RBPMS, RASAL2, ZNF710, ADAMTS2, ITPKB, RASGRF2, PCSK1N, CRISPLD2, NXPH1, BNC2, NELL2, CD163, ARAP2, CELF4, RAPGEF5, TH, ARHGAP31, KCNMA1, SRRM4, TOX3, DNASE1L3, LGMN, SCML4, ASAP2, PLPP1, PIK3CD, LSP1, DOCK2, KCNAB2, CNTNAP3B, MGAT4C, RET, MSR1, IGSF9B, NID1, KCNT2, MICAL2, ABR, ACSL1, TCF7L1, UNC5A, ADGRV1, SORBS1, EPAS1, EBF1, GRIA4, CSGALNACT1, RHBDF2, PRKCB, RAMP3, SORBS2, DMD, ITGAL, RIMS2, MCTP1, TNFRSF1B, SOAT1, SPOCK3, NEURL1B, PCDH7, RALGAPA2, TEK, FAM163A, PDE3B, SEZ6L, RBPJ, CCSER1, KIF26A, DOCK6, TCF4, ZFPM2, RASGRP1, MCF2L, EFNB2, LYN, F13A1, TAGLN, PTPRM, FYN, KAZN, PPM1E, TBC1D14, USP53, PRKCH, CCBE1, RASA3, KCNH5, JAKMIP1, SRGN, LIFR, ARHGAP25, PRKAG2, CDC42SE2, PDE1A, CACNA1B, CFAP46, SASH1, ROBO2, GALNT18, KCNIP4, TANC1, ITPRIP, PCDH9, CARD11, MEF2A, MS4A6A, SPOCK1, NCALD, THBS1, STAT4, ARHGEF28, TPM1, SEMA6A, HSD3B2, PREX1, CADM2, PRPS2, NDRG1, RALYL, SNRK, FBLN1, RAPH1, RABGAP1L, RNF149, GAB2, C7, NFATC2, VAV3, KCNJ3, LRRC4B, PCDH15, ATP8B4, SAT1, WHRN, ADGRL3, CYP11B1, NRG3, RIMBP2, MRC1, NOTCH4, SAMD3, ADAMTSL3, DNER, SHISA9, TLR2, SLC8A1, DLC1, LONRF2, ARHGAP22, UNC5C, SLCO2A1, CHRNA7, DUSP16, NMNAT2, LRP1B, FOXO3, ITK, LCK, FHOD3, PPP1R16B, SYK, MAPK4, DENND2A, ABCC8, BICC1, COL22A1, APBB1IP, IGFBP7, ST6GAL1, EPB41L4A, DPYD, BTNL9, BABAM2, BCL11B, PBX4, SKAP1, RBMS1, SNAP91, HDAC9, RASGRP3, EPB41L2, CAMK2A, QKI, TAFA4, NHSL1, TBXAS1, SLC38A1, ERN1, B3GAT1, LCP2, PTPRN2, EML6, SPRY1, ABTB2, FLI1, CADPS, NAV2, PLAT, CAMK4, DBH, CCN1, CALD1, MCF2L2, RUNX1, TMTC1, ALAS1, ADGRF5, CD74, SVIL, CDH12, ARHGAP15, PAG1, KIF1A, TBC1D16, KCNB2, GUCY1A2, NTNG1, PLXDC2, CALN1, ZFR2, DOCK4, SAMD5, ADGRE5, FGD5, RIMS1, SLCO2B1, MSI2, MAP1B, NFASC, PLPP3, CACNB2, NKAIN3, STK10, PRKCQ, GRAP2, CHRNA3, SLIT2, TIMP3, AKAP12, CCDC88C, BEGAIN, LAMA2, STOX2, ENOX1, PRKX, SLC2A3, CHRM3, PPP1R9A, LDLRAD4, SEC14L1, MEF2C, PAPSS2, COBLL1, ABLIM1, HCN1, CAMK2B, DDR2, PDE4D, FHIT, SLC9A9, CHST11, EMCN, SFMBT2, CLEC2D, KCND2, DYSF, PYHIN1, C2CD2, MYT1, CD69, RHOH, CACNA1C, THEMIS, PAPPA, MYO5A, HECW2, SLIT3, NEGR1, SH2B3, KSR2, TOX, FGF12, RAB31, LDB2, PTPRC, FSTL5, COL4A1, KCNQ2, ETS1, MBNL1, PLD5, TFAP2B, ERG, HS6ST3, CLSTN2, DAPK1, FRMD4B, CDK17, AOX1, EGFLAM, GNG2, RFX6, ACTN1, SLC18A1, CSF1R, SCARB1, PTPRB, PLCXD3, PTH1R, RBMS3, CHD5, CHGB, GPM6A, BMP2K, CACNA1E, GRB10, INSR, PTPRJ, PLXNA4, IQSEC3, ARFGEF3, RFTN1, HIPK2, CRIM1, KCNQ1, TGFBR2, DOCK9, SHANK3, SORL1, HAND2, NRP1, SMAP2, GRIA2, PLA2G5, NCAM1, CYTIP, PARP8, MGAT4A, RARB, HMGCLL1, ARHGAP26, SCG2, MYO1F, ITGA8, NCAM2, PLXNA2, EGFL7, RNF144B, SYT1, ELMO1, ADAP2, LHFPL6, ARHGAP10, INPP5D, TRERF1, MYO1E, RCSD1, IL7R, PDE4B, AP2A2, SYTL3, ASB4, UACA, UST, KALRN, SNX29, PDGFRB, CPM, MYLK, FCHO2, CACNA1A, SUSD6, NOSTRIN, DLG5, TSPAN5, FMN1, MECOM, PIK3R5, PNMT, CALCRL, TBX3, NRCAM, TNS3, IKZF3, ZEB1, PARD3B, KLHL29, GAS7, ACTA2, ST6GALNAC3, NRXN3, ARL15, LRRC4C, ABCC3, ANKH, DACH1, CELF2, DIPK2B, IKZF1, COL12A1, GRM7, SVEP1, PDLIM5, TNR, TNFAIP8, CLIC4, ATRNL1, ATG7, SLC24A2, ADAMTS9, ANO2, TMC8, TMEM108, CYP11A1, SSH2, PSD3, HSPG2, ADAMTSL2, PITPNC1, SLC23A2, LDLR, DGKB, KIAA1217, CA10, ARHGAP24, DPP10, RGS7, CCDC102B, RUNX3, SERPINE1, LUZP2, CD96, CHGA, EYA4, NALF1, BCL2, GPRIN3, FDX1, PRLR, TC2N, SEMA4D, TENM3, APBA2, VCL, FLT1, KCNK9, ANO4, PREX2, SLC16A9, TBC1D4, VWF, COL8A1, AOAH, NRG1, PIP4K2A, COLEC12, FYB1, PDE1C, PPFIA2, TACC1, ANKRD44, RIPOR2, MAP3K5, ADGRL4, PDGFD, CACNA2D3, ZBTB46, DDC, CTSB, CCND3, RORA, APBB2, MYT1L, TPM4, NEDD9, MBP, SORCS3, FBXL7, COL4A2, A2M, FRMD5, TSHZ2, GALNTL6, CD247, RXFP1, CTNNA2, PLEKHG1, EPS8, ARHGAP29, GRAMD1B, KCNQ3, CACNA1D, PRR16, CDH2, ITGA4, GRID2, SETBP1, KCNQ5, FGF14, ELAVL4, SLC38A11, GNAO1, SLC1A3, PCSK2, RIPOR3, ZNF831, LPAR1, FKBP5, WWTR1, CD44, KLHL4, MAGI2, ADCYAP1R1, PHOX2A, CFH, FRMD4A, PECAM1, NOL4, IGSF21, SLA, GALNT17, IGFBP5, CDH13, PALLD, GALR1, MTMR7, STAB1, DISC1, PDE7A, SNTB1, LSAMP, PDZRN3
Column: 41467_2025_63912_MOESM4_ESM.xlsx-Supplementary_Data_3-gene

Genes (407): ENTREP1, DHCR24, PRUNE2, HS6ST3, ABCA5, GALNT2, SLC6A6, PDE10A, DOCK3, PPP4R4, EPB41L2, MAML3, TENM3, LSS, GRID2, PRKD1, IL1R1, PLEKHA5, TMEM217, ST6GAL1, NCAM2, RIPOR2, ATP2B2, PSD3, IGF1R, PPP1R15A, GABBR2, USP15, ELOVL6, NR4A1, CYB561A3, FAM135B, RANBP10, HSPA1A, GRIA3, EML6, GSE1, P3H2, HDAC7, TTN, SLIT3, PIK3C2G, RASAL2, TMEM178B, PLD5, WLS, CTNND2, ZNF608, VMP1, KDM4B, DIO2, CYSLTR2, CACNA1D, PTPRN2, AUTS2, UST, SLC12A2, GRB10, LRFN2, B4GALT1, SPON1, VAT1L, TMEM266, CALN1, SYN3, RAB38, CLRN1, NPAS2, KAZN, KHDRBS2, NOSTRIN, DLK1, PPP1R16B, CCDC170, TXNIP, GRIP2, HSPB1, SLC44A5, PDZD2, FBN2, HIVEP3, PACSIN2, HS3ST1, SCD5, LMTK2, SCARB1, ABCC3, NRP1, XYLT1, COL4A3, KIAA1549L, GALNT13, NKD1, ADGRV1, HTR4, SGPP2, KCND3, MAGI1, ITPR1, LARP4, ADAMTS17, UNC5C, PRLR, SEC16B, SLC24A3, THSD4, FMNL2, DAZAP1, SMIM14, PLXDC2, SHROOM2, SVIL, GSTA4, SHROOM4, SGK1, INPP5A, ADAM22, LMOD1, BCL6, AGPAT4, SLC35F1, SLF2, ALDH1A2, HDAC5, SACS, ITGA9, TMOD1, CAMTA1, COBLL1, FLRT2, SDC4, SULT2A1, KCNK1, KCNMA1, PLCL2, PTPN3, ATRNL1, SLIT2, NHS, SLC8A1, LSR, SCAI, CACNB2, TSPAN12, LAMC3, PIR, SHC3, MTCL2, RND3, DNAI3, GRK5, ALAS1, UVRAG, MBOAT1, CLMP, SRGAP1, GPAM, GSTA1, CELF2, LURAP1L, DACH1, MED12L, SPOCK1, LRRC38, VCAN, PDE7B, NRCAM, SEMA3D, PRKCH, LEF1, ITGA1, ITGA11, DCC, EGR1, SCTR, RPS6KA2, CYB5A, DPP10, RGN, NKAIN1, EFNA5, SLC40A1, FRMD5, PAPSS2, C12orf75, RGS7, COL26A1, CYP21A2, ENPP2, SH3RF3, FARP1, SHROOM3, NTM, TENM4, INPP4B, PLCL1, APOC1, PRKCA, CTIF, GALNT15, ABCB4, PDZRN3, PPM1L, OSBP2, RASAL1, FLNB, SLC35F3, SNAP47, ASAP2, ELOVL7, GK5, MYOM1, GRAMD1B, PTGER3, ABR, SHOC1, SLC8B1, AFF3, UGCG, BABAM2, PDE2A, BCO2, MTFR1, LMO3, PGBD5, THSD7A, INSYN2B, PITPNC1, COL15A1, ETV1, ITGA2, CALD1, DCDC2, GRM3, DOCK5, ST3GAL6, MAN2A1, AGAP1, SNTB1, NFASC, INSR, PALM2AKAP2, NXN, MYRIP, COL18A1, SH3BP4, NEBL, FAM110B, SLC16A9, SYTL2, CACHD1, MSI2, ACSS2, LRRC4C, CTNS, FGF12, HSP90AA1, HSP90AB1, RAB3C, DAAM2, ATP10A, CHPT1, PHLDB2, WNK3, CYP11A1, FHIP1A, TNFAIP8, SAMD3, LSAMP, LIMCH1, ZDHHC19, TAFA4, HSPH1, A4GALT, BAG3, LRP1B, ASTN1, NAV3, MERTK, ATP2A3, TM7SF2, RELN, MAN1A1, NCKAP5, PCLO, KIF5C, AZI2, MASP1, MCF2L2, CACNA1I, ADGRB3, ATP1A1, DOCK10, CYP17A1, WHRN, CACNA1C, SLC5A8, ACO1, ABHD5, ALDH1L1, MITF, TNS3, MAP3K5, IL34, MEGF10, ZNF385B, COL11A1, LUZP2, MPP7, NCAM1, CTXND1, ARSJ, ST8SIA1, CCDC200, ZNF423, KCNN2, KCNQ1, LDLRAD4, MCOLN3, IQGAP2, GALNT17, ANK3, KLHL29, MLXIPL, TTYH3, HOPX, NPNT, PLCB1, MYO7A, PCP4, PDZRN4, SYNE1, NNMT, MPP3, CCDC69, ST8SIA5, FGD4, KIFC3, KCNK9, KLHL5, PALLD, DDR2, TNFRSF19, LAMB1, STXBP5L, PCGF3, HIVEP2, CDH12, CADM1, JAZF1, PARD3, UBC, PAH, SCAP, BICC1, ETV5, HS3ST3A1, NETO2, ANO4, AMOTL1, CYP11B2, SCN8A, CAMK1D, MCAM, MOXD1, SNAP25, B4GALNT3, DOCK4, PTPRE, ST6GALNAC5, CLDN1, CCDC141, CCBE1, TIMP3, FRAS1, DLG2, FHOD3, PRICKLE2, CYP11B1, BMP2K, RORA, RDH10, ANTXR2, ABCA8, MCTP2, ARSG, LGR5, DMD, GNG4, KCNK2, GBP2, PRKG1, HSD3B2, HSPA8, SERINC5, SLC2A14, VSNL1, SLC7A1, DNAJB1, ADAMTSL1, WHR1, ANKRD30B, PGM5, CD200, STARD13, MINAR1, APBB2
Column: 41467_2025_63912_MOESM4_ESM.xlsx-Supplementary_Data_4-gene

Genes (1898): STX2, SLC16A7, INPP5D, MED12L, LSS, HGF, LIPI, SLC22A3, DAPK1, EPB41L3, PID1, FAM107B, RFC3, SLC7A1, ZBTB3, UCK2, ALPK3, TSPYL4, USP37, H4C3, PHLDB3, ERICH3, MCF2L2, CLMP, KLF10, TMC6, PODNL1, NR6A1, UBE2E2, ZRANB1, AOX1, BCL11B, HSPE1-MOB4, PTPRN2, CYB5B, DOC2B, CLCNKB, RAB11FIP1, HS3ST4, FRS2, GPR19, LDLR, DUOX2, TIMP3, SNTG2, ZNF711, SH3RF3, LRRC8B, SLC47A1, TGFB2, SDC4, SLC2A3, PTPRJ, CADM1, ZNF284, GLIS3, COLGALT2, EGLN1, FOSB, CMKLR2, C1orf185, ADCY8, SHH, DPP6, PRMT9, COTL1, MYRFL, MCOLN1, NOS1AP, XYLT1, ABCB4, BMP4, ATP6V0E2, PLIN2, AMPH, ADARB1, TWIST1, KCNH8, TTLL11, FGFR1, CHPT1, PPP1CB, PTP4A1, CLMN, PIP5K1B, GEM, SLC37A2, CACNB3, NHSL2, ADCY7, FKBP5, CTNND2, FOXO3, PSD3, AGBL4, ENTPD1, TNFRSF1A, MGME1, PRDM7, ST14, SLC24A3, KCNK6, MACROD1, LMTK1, SLCO4A1, FREM2, SMARCA1, P3H3, LONRF3, EGFL7, IGFBP6, ZNF608, MYH9, SELE, SIPA1, GAD2, APBB1IP, SPATS2L, LRFN5, RBBP8, PACRG, NCBP2L, IFI6, BAMBI, CD163, ABI3BP, MOXD1, KIAA1217, TSPAN13, NAPA, CALCR, ABCG2, PELI1, TMSB10, CIMAP1B, GABBR2, KLHL15, RDH10, GPAT3, SH2D4A, SCN5A, SHROOM3, FNDC4, TRABD2A, ADAMTS6, IGFBP5, GPR173, GALNT17, SLC40A1, FHIP1A, CHCHD4, EFNB2, IL34, ABLIM2, SOCS2, SH3GL2, NNMT, PLAGL1, VAV2, AGPAT3, RBMS3, GBP2, LMNB1, TRABD2B, TEX14, TCERG1L, IGDCC3, ADH1B, ADAMTS12, EHD4, ADAMTS3, USP13, SORCS2, GABRG3, TGFBI, FRY, SFMBT2, EDNRA, GRIK2, KANK1, GASK1B, ROR2, TUBA1A, CD14, PCSK6, TNIK, TFAP2E, SAT1, MID1, TPM4, ESRRB, CTXND1, MSMO1, MYADM, SORBS2, PBX1, ERRFI1, AMOTL1, MS4A4E, SYT10, VEGFC, ADGRG1, JUNB, NOX4, PACS1, MVD, ASXL3, RORA, CYP19A1, CCND2, DLK1, VPS37B, VGLL3, GK, KBTBD11, KAZN, JCAD, DDAH1, GLIPR1, GALNT18, RHOQ, TG, SPSB1, FGFR2, TESC, CLDN1, DPP4, LRMDA, C9, KLHL4, ABHD2, SHC4, CES4A, THEMIS2, SINHCAF, CRYBB3, LY6E, DAZAP1, KRTDAP, APEX2, PPP2R2B, HSD3B2, PLOD2, NR4A2, PRR16, SLIT2, ZNF703, NKAIN1, ZDHHC19, TRMT112, ABCC3, IER3, LINGO2, DSG2, FAM171A1, PWWP3B, EMID1, CNTNAP3B, KCNG3, CNTN5, TOB1, SLC2A1, SRPX, ST3GAL4, ADCY2, PGM2, RNF19B, MT-CYB, PMEPA1, IGF1R, SELENOK, PROSER2, CNTN6, KCP, AJAP1, MAPRE2, WNT9B, RAB9B, AGPAT4, ROR1, TAMALIN, POR, TSPAN5, TSEN34, SMS, PKLR, NRK, DRC5, PTPN3, EFCAB11, ITPR1, LVRN, CDC37L1, CLU, APBA2, DHRSX, FTL, LY6D, SLC39A14, KIAA1549, MYO18B, CDS1, BCL6, ATP1A1, NFKBIZ, GALNT15, BTBD9, SYN2, TIMP2, EZR, SPTY2D1, NLK, DSP, DNER, COL4A1, ZMIZ1, SLC38A1, SYPL1, GUK1, ESYT2, FMO2, DLG5, SMTN, MB21D2, GZF1, SORBS1, GLA, TSPAN8, RUNX1, MKNK2, LAMA2, MYLIP, ECE1, NPR3, SRGAP1, WNT4, PRELID2, FBN2, SVIL, ACSS2, TFRC, MSRB3, PNPLA3, TLE3, SHOC1, PITPNC1, ST6GAL1, GALNT16, SH3GL1, STARD8, HLA-DPA1, ASB17, EGLN3, ADTRP, SHANK2, S100A10, MAML2, JUN, CDH11, COLEC10, TRAF3IP3, SLC12A2, FBXO34, ZFP36L2, TAFA1, LYPD6B, EPHA4, PIEZO2, SGCD, CELA2A, RALYL, LMOD1, ABCB1, ALAS1, MLLT3, TNFRSF10B, IDI1, ZNF385B, ESR1, PGRMC2, RTL5, MAP1A, GRHL1, OSBPL10, TMEM255B, TGFB1, RINL, FDFT1, FOS, CDC42EP4, ACSBG1, ATP10A, TEAD4, TRHDE, EIF4A3, NRG2, PRKCQ, DDIT4, NAV3, MAPK10, MERTK, HPSE, STK17B, MASTL, ANKS1B, AOAH, LHFPL6, RFLNB, RBBP7, PCP4, PRDM6, ATP8B4, ZCCHC14, TBCA, DLGAP1, ADAMTS16, VDR, LIMCH1, GAREM1, TSPAN12, ADGRF5, MRAP2, HPS3, MT3, CROCC, MRC1, ITM2B, KLF12, RUNDC3B, KLHDC8A, RADX, RNF20, SSBP3, CATSPERT, SAP18, CBX4, PRLR, MYH7B, RIN2, IL12RB2, ESRRG, STEAP4, TONSL, MCC, LPAR3, P3H2, PLAT, TBCD, RPLP1, CHRD, CHRNA5, KLF7, AXDND1, ABCA4, BDNF, NCKAP5, FMO1, TNFAIP8, MOB3B, NEK7, APBA1, MAP1B, MN1, ADAM22, CCDC80, RAPGEF4, JPH3, BZW2, HID1, ABCC9, FHL1, RGS6, RPS6KA3, SORL1, CRIM1, RELB, POLR1E, LTBP1, ADGRD2, ELOVL5, RASAL2, PDK4, CPLX3, CNKSR2, FAM110B, GALNT13, KSR1, PCED1B, NGEF, TNS3, INSR, GPSM2, DNAAF1, TMEM266, PFKFB3, CCM2L, HES1, EMP2, MINAR1, ID2, EVA1C, UBE4B, ARHGAP29, KLHL29, ZSCAN31, SV2B, PAK3, LRP1B, ETV1, ZBTB16, ADAMTSL1, TOX2, TSHZ3, ITPKB, NCAM1, TMEM163, ATP2B4, EDA, GFPT2, PDP1, ZHX2, DAPL1, SACK1D, SH3PXD2A, PEBP4, PLD5, PRRX1, ST18, ARHGAP6, FN3K, FAM167B, RANBP10, IL4R, CTNNA2, HSPB8, BANP, MDM2, SRCIN1, OR5V1, GADL1, DUSP1, SPTA1, BORCS5, ERC2, NDFIP2, BABAM2, IGFBP2, NHS, RNF19A, ENPP1, INSYN2B, APBB2, ETS1, IRAK3, FDX1, RERG, TSPYL2, PIGA, MTFR2, GALNT10, PLEKHA7, SEMA4C, PPM1L, HSPD1, CD82, CREB5, NUDT21, TBC1D16, MRAS, ENTPD7, SLC25A21, CDH12, PDLIM5, PPA1, CCDC200, CYP7B1, ASTN1, NINJ2, HSPB1, RASSF2, COL6A2, PDE7B, BMPR2, MAPT, SPAG16, COL11A1, SH3PXD2B, MAML3, ABCA9, KCNMB2, BTG2, MTHFD1L, KCTD8, GCNA, DUSP16, NEGR1, ANO9, RNF157, MAP2, CEP120, NR0B2, MYOM1, SNAPC1, CENPN, CASZ1, PKNOX2, ZDBF2, COL9A1, SNTB1, PROX1, SPOCK1, PPARGC1A, CLXN, WDR37, ZNF540, OLFM2, ROBO1, ARSJ, SUSD4, STMN1, GOT1, SLC7A2, HSPA8, MACO1, NSUN6, CCNH, MFGE8, GMFG, PAPOLA, DOCK4, INTS6, FSTL4, NAALADL2, GPC6, PLTP, EFNA5, FHL2, LEF1, PDE10A, CCNJL, VCAN, ASIC2, PCSK5, RAB3C, SYAP1, CALN1, TWIST2, NDEL1, PPP1R3C, ZNF836, PON1, SIRT1, PAWR, TMTC2, CD44, LATS2, PRR5L, TYW1, MYPN, CNTN4, STXBP5L, MAPK4, LURAP1L, SLC1A3, ERBB4, MT1X, APMAP, TMEM108, CTTNBP2, DOCK3, CMTM4, ATP2B2, CELF2, DIXDC1, HS6ST3, PKIB, KCNIP4, CCL26, CD74, SLC5A6, UBXN8, QRFPR, CAST, PPM1E, SLC2A9, MMD2, ATP10D, FOXO6, ARHGAP22, REPS2, PLXDC2, FDPS, ANPEP, MCOLN3, BAIAP2L1, COL14A1, CHODL, TSPAN9, CPVL, CCDC138, IRS2, MYOM2, GABRB3, GADD45G, WDR45B, KIF18A, STX4, CRY2, RNF150, CNTN1, SLC22A23, KCND2, WFDC1, AXL, SEMA4A, KCNK5, KIAA1549L, SIM2, MGP, ADGRD1, LAMB1, ALCAM, KLF6, ABCA1, INPP5A, MAMLD1, KITLG, HK2, FYN, NTN4, GABARAPL1, GHR, RAB40B, ZBTB7C, ARL2BP, SCLT1, NKAIN3, PALM2AKAP2, SPRY1, BCAT1, BCL11A, ITGA5, H1-0, ANGPT1, RRP12, CHRNA7, ELOF1, SCUBE1, VCL, HUNK, PIP4K2A, CDR2, PLB1, NWD2, FSTL3, RASGRP2, SLC16A9, FLT4, TNNT3, MC2R, ANKRD6, RNF128, FLRT2, TLE4, DGKI, SERPINE1, CPEB4, CCND3, EGR3, PRCP, SELENOM, MAP3K8, FTCD, MAFF, RGS7, PLEKHA5, HMCN1, PTPN1, RASA3, MMP19, GJC2, CHKB, PTN, BMPER, CACNB2, ADAMTS19, TACC1, RPS27, CD81, FAM117B, TLE1, DYNC1I1, PDE5A, BMPR1B, SLC6A13, TLN2, LRRC38, MTCP1, IGSF21, BUB1B, DIO2, ATP2A3, SCN4A, RHBDL3, GLUD1, NDUFB11, MARCKSL1, KCNK2, WNT9A, GRK3, PCOLCE2, EPS8, ZNF185, SCN8A, CYCS, FRAS1, LSAMP, TNR, LAMA3, RBMS1, CLYBL, ANK1, STOX2, TMEM164, HMOX1, CCDC170, CREB3L1, PDZRN3, AGAP3, CAVIN2, SSBP2, CPB1, MME, ALDH1A1, STXBP6, TTYH3, NPAS3, JARID2, TMEM217, PGRMC1, IQGAP2, UST, KANK2, FGF20, TDO2, CAMK2D, FAM174B, PEMT, DRC9, STON2, GRAMD4, ZFAND2A, NPY1R, DCDC2, RUNX1T1, MCAM, RAB40A, FARP1, IDH2, NCEH1, ADAMTS17, PDK1, PRKD3, COL26A1, NEURL1B, FBXO32, EOLA2, GALNT2, ANGPTL4, CTH, KIAA0040, ALG13, KDM3A, ST8SIA1, VIPR1, CASP3, RAI2, PRKCH, BFSP1, SEC16B, DPF3, SQLE, ZNF467, SCGB1A1, ETV5, GRM3, CD96, FAM222A, CYP11A1, RTN4, KLHL7, ZC3H12B, GALNT9, FZR1, DOCK10, ATP1B1, NRXN2, KCNK1, EEPD1, GRID2, GIPC2, MYH15, TMEM131L, AR, PALD1, MT1F, JAM3, BRCA2, PDLIM3, SFRP1, MPPED2, CACNA1H, SLC4A8, CHRDL1, BRINP2, FADS1, B4GALNT3, CTBP2, SOX5, RNF24, ADCY9, CYP11B2, TBC1D30, LAMA4, MARCHF1, PLPPR1, ADAM19, RPH3AL, SIRPB2, MACIR, IQANK1, INHBA, SAMD3, ATP11A, ARG2, SLCO1A2, EPB41L2, HSP90AB1, NRCAM, DNAI3, VCAM1, OTUD6B, GRAMD2B, DNAJA4, ALPL, KLF4, VAT1L, DTNA, MCF2, GPR176, PCBP3, CD6, MCF2L, LYZL4, ERICH6B, HYCC2, GNAS, SAMD12, USP15, VSIR, IL16, SPOCK2, INSIG1, RORB, FAM131C, F13A1, LAMP3, KLHL14, PRKG1, UHRF1, PLXND1, INPP4B, NCAM2, FAM169A, LAMP5, ACSL3, CHST15, NXN, RGCC, AGRP, RBPMS, CERS4, SLC5A8, L1TD1, PHLDB2, GRIP2, PTPRC, NRP2, MFHAS1, FBLN5, NPTX2, MAN1A1, BTBD7, PAMR1, CLCNKA, LY96, GSE1, MICAL2, NRG3, KATNA1, RRM1, ADCK5, DHCR24, PAPSS2, CXCL16, MAFB, SMAD7, ACTN1, MAP1LC3B, MYRIP, FXYD5, CHD1, ZNF571, CBR1, ATF7IP2, PCDH7, FTH1, DOCK5, GTF2F2, GRIN2C, SERPINF1, PDGFD, LYVE1, ARHGEF17, COL27A1, CHSY3, ASTN2, NR4A1, ARHGAP25, GPN1, RNF43, SEC24A, IL1RAP, GTF2IRD1, CHGB, NCS1, KLK4, PLXNA4, PLCL1, PLSCR4, PDPN, RNF217, MLXIPL, NHSL1, C12orf75, KCND3, POLR1H, KCNK9, PDE1C, CYP17A1, MAN1C1, CSF1, PELI2, HOMER1, MPP7, NKAIN2, PRPS2, KIF5C, TNFRSF1B, GAS7, PRRX2, HIF3A, GNG2, TRPM3, BNIP3L, SLC27A2, KHDRBS3, GRM7, ANKRD13C, ST3GAL1, UBTD1, LRRC73, WNK3, CTSS, LSP1, TRIM24, ZBTB21, MAP2K4, GMIP, NXT1, SLCO3A1, EDN3, PLCL2, SERPINB9, ROBO4, AFF3, A4GALT, ITGA2, CYSLTR2, CENPT, COL15A1, TCF7L1, FOXK2, ST6GALNAC5, ADRA1B, KIRREL1, DPM1, ABTB2, ITGA4, GNB4, WWOX, CA8, OGT, TNS1, CPM, ZNF536, UGCG, PDZD2, ADGRL2, CASR, NAP1L1, JDP2, FNDC10, C12orf60, PLEKHA6, CLPTM1L, NTM, CLIC5, NIM1K, B4GALT5, SPON1, DACH2, CYP11B1, MYO5B, RGL1, BAALC, FES, TMEM178B, NAT10, PRCD, FCER1G, YBX3, CCBE1, SYNE1, DKK3, GPX3, TXNIP, GNAI1, DOCK2, DEPDC1B, BCL2, SLC23A2, NFASC, ATRNL1, NTNG1, PSMB9, CCN1, CIITA, CPNE7, MYO1E, HNRNPUL1, UBC, PLCH2, CYYR1, SLC1A2, MT2A, CFAP299, EBF4, COL4A2, FRMD6, PDE4B, TAFA2, APOE, IRAK2, SPAAR, ADCY5, LRIG3, NXPH1, HEATR5B, QTMAN, PHF10, SDS, ADGRA2, SLIT3, RTN1, SLC22A15, ZNF141, TRMT9B, UBE2QL1, RDX, SAMD4A, MEGF9, TPRG1, EFNA1, SLC16A13, GRB10, SLC49A4, VAPB, MBNL3, FGF9, ANKRD37, NEK6, ARHGEF6, LAMC3, IFFO2, GALNT8, EPHX1, CHRM3, MEGF10, MACROD2, ARL9, DUSP4, CMSS1, P2RY11, ABHD17C, BID, GBE1, IPPK, ACSM3, TUB, SLC38A2, ZDHHC14, PYGO1, MREG, ITGB2, JUND, SRA1, ZFPM2, ANK3, FAP, DCDC2C, ARHGAP42, AFAP1L1, AURKA, IQCC, LUZP2, PRICKLE2, CREB3L2, NFIL3, RBKS, AGPAT5, MBOAT1, KCNMA1, A2M, DUSP5, FADS2, CFAP36, ARL5B, EXT1, ZEB2, PRKCA, FSTL1, CACNA1C, PPP1R15A, ERN1, ADAMTS9, IER5, CA2, RGL3, CPE, PAPLN, METTL24, HBEGF, TGFBR3, NPDC1, PFKP, GALC, FHIT, SYBU, PTGER3, VSNL1, PITX1, GRIP1, HSPA1B, PIGP, ARHGAP26, SNCA, SHISAL1, DHRS3, CDADC1, IGFBP7, WHR1, CABLES1, EIF2AK3, SLC2A14, SLC25A25, HTR4, ZNF331, ARHGAP31, SYT12, DPYSL3, RAB9A, C3, KHDRBS2, RAB3B, MAP3K5, CMTM8, HIF1A, FAXC, LRP12, ACSL1, GADD45B, SGK1, MKX, KYNU, IL1R1, SDK1, ZSWIM6, APOC1, ATP2A2, NR4A3, FBXL7, FLVCR2, RUNX3, MDFIC, TNFRSF19, ITGB8, TENT5A, TMEM94, UNC5C, LDB2, ARAP1, EXPH5, CSGALNACT1, FLNB, RASSF9, SCTR, NPAS2, KCTD1, TTN, CASTOR2, PDLIM1, OTUD7A, TLR2, CEP15, GNG4, NCKAP1L, EGFR, IL7, VPS18, PCDH15, CNR1, BIRC3, SMOC1, C17orf67, HPGD, GAN, LRRC4C, CCNP, JUP, KCNK3, HNF1B, MASP1, ST3GAL6, HIVEP3, DACH1, KCNH2, LPA, SLCO2A1, GAP43, PKIG, GNL3, ATP13A3, CLRN1, OSTF1, PEG10, SLC20A1, COL5A3, SACS, SLC7A8, SLF2, ANP32D, ERMP1, GLB1L2, PER3, MVK, DIP2C, COL25A1, KIF21B, GPRC5A, PRKAR2B, CPEB2, TBXAS1, ATP2B1, PRKD1, CD9, DNAJA1, OLFML2B, SMPDL3A, DAB1, HS3ST1, PTCHD4, ELOVL7, ACER2, CDC14B, CEP55, ZFP36, SEMA3C, BORCS6, PNO1, NECTIN1, FYTTD1, ARNT2, MARCHF3, ALDH1L1, LMCD1, SH3TC1, NLGN1, THSD4, ATP5F1E, TOX, SPTLC3, ATP6V1C2, LSR, TRPM8, HS3ST3A1, GPRIN3, SLC35F3, ST3GAL5, TSHZ1, CACNA1D, S100A6, NSMCE1, METRNL, BCR, LGMN, COL4A3, PHF21B, APCDD1, MYLK4, RHOBTB3, EPAS1, CLIP3, ISM1, HDAC5, CD55, GNB3, PAX2, PLPP1, FMN2, SLC8A1, TNXB, PPP4R4, RPS23, STARD13, C4orf36, PRSS12, MXRA5, BIK, SOX13, ABCG1, ETHE1, ANKRD7, FAM107A, ZFAND5, KLF2, GREB1L, ITGA1, EFEMP1, SLC6A6, ANTXR1, ZNF98, DNAH11, KREMEN1, DEPTOR, BAG3, HLA-DPB1, ARHGAP28, DLC1, MT-ND6, SAMSN1, OSBPL7, ENPP2, ABCC5, ARID5A, SCD5, ARHGAP18, TRIM7, PDE7A, CDC42EP3, CAMK1D, GRIA3, LRP8, CCN4, TEX101, MUCL1, PHYHIPL, DMD, RAB20, FMNL2, PTH1R, HIVEP2, KLHL13, SH3BP5, GPAM, STPG2, FOXP2, ASAP2, MTSS1, ABR, SULT2A1, DCLK2, HEG1, ENPP3, ADGRB3, EGR1, SHROOM2, OXR1, BCHE, BMP2K, ALDH1A2, TIPARP, SNCAIP, SLC51A, SLC5A7, MCTP1, PIK3C2G, PRNP, PMP22, SHROOM4, FRMD3, ELL2, TBC1D1, LRRK1, DRC11, CCDC134, SLC26A2, H2AC6, CTSB, JAZF1, DOLPP1, ZBBX, NMBR, TMEM150C, PLCXD3, TNFAIP3, WWTR1, BCOR, PDE6B, ITGA8, C1QTNF1, CLIP2, TTK, LGR4, SUGCT, RERGL, USP38, ADAMTS1, ZNRD2, NUPR2, EGFL6, PLCG2, PLK3, GRK5, ASPG, RMDN2, FRMD5, PRDM16, LIMS1, HSP90AA1, ETV6, GPCPD1, CPED1, RELN, GABRE, FPR3, KCNC3, CABCOCO1, ANTXR2, KIF26B, C7, YPEL2, NIBAN2, STAC2, SKI, ASGR1, ADGRG5, SYTL2, PREX1, POLR2A, KBTBD12, SYT16, SIPA1L2, DCN, CKS2, PDE4D, GAS6, TENM4, ATP2B3, SESN3, NOSTRIN, RFTN1, RIMBP2, NFX1, NEFM, PNOC, ADGRV1, PRKAG2, SHF, RGS2, PPP2R1A, GRIK4, GRAMD1B, PTGES3, PLAUR, GTF2B, NAV2, AKR1B1, RIMS2, CENPP, TENM3, BHLHE40, SQSTM1, SGIP1, RGS5, UAP1, LPAR1, GRID1, DPP10, HNMT, TENM2, IPMK, PALLD, ALK, GUCY1A2, ZNF429, SPARCL1, SERPINH1, CLIC4, ABCA10, CCDC141, FOXO1, PLCB1, RHOA, TIAM1, ZGLP1, PGM5, BICC1, JAK3, FGL2, LRRFIP1, SLC30A8, USP53, MXRA7, LRIG1, RTN4RL1, NCALD, CACNA1I, LGR5, MBP, HOPX, LINGO1, KCTD16, ZNF516, TTC38, TIMM8A, TMEFF2, COL23A1, MLKL, TAFA4, MT-ND3, RUBCN, MTCL2, CASP9, NUDT17, EBF3, JAG1, HS3ST3B1, NDRG1, KALRN, NETO2, FBXO25, PIK3R1, NMB, HSPB7, PHLPP1, NDRG4, TNFSF14, WWC1, DSTN, BAIAP3, CYB5A, PNMA3, STS, SYN3, HMGCR, SMPD3, CRADD, NCK2, LOXL1, PHACTR3, LYPD6, SLC44A5, CAB39L, HSPH1, FGD4, SNAP25, DNASE1L3, SCARB1, OPA3, SERINC5, LRRC75A, NEXMIF, DCC, PCLO, USP36, KLHL5, SOX10, PRUNE2, DNAJB1, THBS2, TMEM51, SALL4, UGDH, LRFN2, KCND1, KDM4B, MFSD8, MITF, SLC44A3, ABHD5, IFI27L2, SEMA3D, METTL27, CHST11, FGF14, ITGA7, ANKRD30B, DAAM2, PPP1R16B, KLHL11, RNF144A, CHSY1, ADGRB1, FGF12, SERPINE2, C1GALT1C1, PER1, TBC1D9, SCML4, EBF1, PDE2A, BACH2, SIAH2, EIF4E, NPNT, ARRDC3, KIAA0513, DGKH, IGSF9B, GYG2, BMF, GPT2, GALNTL6, SLC16A10, NRG4, HINT3, B4GALT1, RAPGEF5, RASSF3, RBM38, CTNNAL1, HSPA1A, LDLRAD4, NRP1, CAMK2B, CYP3A5, SLC41A1, RND3, ANO4, SH3RF1, RPS6KA2, BNC2, RILPL2, ASS1, NEK1, CTNNB1, RAB38, LIMS2, ANKRD53, NFKBID, DLG2, OSBPL6, ANKRD45, PLA2G4C, RELL1, MUC20, ELOVL6, ARHGAP24, EPHB1, NFATC2, CLSTN2, GFOD2, SOX4, HPCAL1, SEMA6A, NPC1, COL18A1, PRICKLE1, CACNB4, ITPK1, TOMM40L, NIBAN1, FOXL2, TBC1D4, PDZRN4, JAKMIP2, PGAP1, DZIP1L, FAM135B, APOLD1, TRDN, LDLRAD3, MAPK7, HMGCS1, COBLL1, PTPN5, LPL, GNA14, ATAD2, ACSL4, CYP4B1, GPSM1, GSTA1, RGS7BP, GPI, CARMIL1, SIGLEC1, ATF3, MCTP2, LYST, KCNMB4, JAM2, HNRNPU, SPR, NAMPT, MECOM, KCNN2, PBX3, SEMA5A, GATA6, PLS1, MPP3, NKD1, ZFYVE28, KATNAL2, UQCC3, CHL1, ST6GALNAC3, EEF2K, GPR143, JPH1, TBL1X, SLC13A5, PTPN14, RNF152, SLC30A10, ABTB3, EML6, TMED3, STAR, TFEB, SULT1E1, SMAD9, PAH, THBS1, CDH20, PTPRD, PC, TMOD1, LNX1, SLC11A1, ZBTB46, MT-ATP6, FAT1, HLF, ETNK2, SULF2, SLC25A19, VWA5B1, ODAPH, CXCR4, SCN2A, AGTR1, THSD7A, HLA-DRA, GREB1, PTPRE, RIPOR2, CENPS-CORT, ANKH, ATP8A2, CSMD2, EXOSC4, PROS1, UBA52, MAOA, CLEC12A, LRRC58, SLC35F1, RASSF8, PLPP3, LAPTM4B, CDKN1C, ACSS3, SH3BP4, TCIM, CACHD1
Column: 41467_2025_63912_MOESM4_ESM.xlsx-Supplementary_Data_5-gene_short_name

Genes (602): OAZ1, SELENOP, MT2A, MSMO1, CYP51A1, ZFAND5, MASP1, ACLY, ATP1B2, GPCPD1, PGAP1, CSF1R, ALG13, CD163, SESN3, LYZ, DUSP1, TNFRSF19, HBA2, CSF1, UCP2, SELPLG, ADM, HSPH1, RNASE1, CLU, NTRK2, SHOC1, CD74, ZC3H12A, GUK1, ZNF141, MGARP, COL6A3, SERPING1, CYP11A1, ORM2, TSPAN12, ST13, PEBP1, P4HB, ARHGAP36, RNASE6, FARP1, MS4A4A, ABCB1, NPC1, PDZRN3, RHBDF2, COL12A1, FDPS, ORM1, DXO, SERF2, HSP90AA1, ERV3-1, UBB, PDGFRA, ARRDC3, SGK1, SHISA4, ASPH, ITM2B, IGSF21, DCN, OMD, PAH, FLNB, FCER1G, SULT2A1, ALDH1L1, TMOD1, SLC23A2, FMOD, CPXM2, KCNQ1, FKBP5, LDLR, PGRMC1, GBP2, TRMT112, MT1E, IL1R1, ATP6V1B2, CYB5A, HEXIM1, CYB5B, SYNGR1, ECHS1, TUFM, INHA, HSPA1B, KCNA4, CAMK2N2, RASAL1, PRUNE2, UQCRB, MAOA, F2R, MRAP, HLA-DMB, OAT, SCARA3, NDUFB6, COX7A2L, RGCC, ZDHHC19, NDUFS5, FGFR1, PODN, CISH, HLA-DPA1, CHMP4B, OGN, TMEM97, VAT1, MIMS2, SLC26A2, SFRP1, TXNIP, ACSL1, SHISA8, PCBP1, CDH11, CNBP, RIPOR3, SHF, PITPNM1, EOLA1, SBSPON, MARCO, STAR, BAMBI, MVD, CYB5R3, VPS13A, LTBP3, HSPA8, ATP5PD, UQCC5, CREM, CIRBP, EPOR, HLA-DRA, BABAM2, ABTB2, LTBP1, SERINC5, CXCL12, FMO2, LRRC4, PRKAR2B, PTGIS, PRDX3, NR5A1, IFITM10, CYP17A1, WBP2, UBC, DLK1, LBHD1, TSC22D1, ST3GAL4, AEBP1, FGG, MCFD2, DDX17, PLN, IDI1, SLC12A2, BMP4, WHR1, SERPINE1, COL1A2, SNX3, CTSB, ACSL4, SGPP2, SPARC, CYB561A3, CD55, WNT2B, SPOCK1, CORO1A, IGFBP6, NR4A2, DNAJA4, UBXN6, EIF4A3, OCIAD1, ELN, NAALAD2, BMP3, SLC1A4, C12orf75, FBLN1, CCN3, GJA1, PRRX1, MEGF6, FOXD1, DYNLL2, HADHB, GHITM, HSPA9, CLDN1, FNDC4, BRI3, PNMT, TSPAN7, APOE, HCLS1, FXYD6, MS4A6A, CCL14, ACSBG1, JUNB, IGFBP5, MXRA8, ZNF331, NRCAM, ELOVL5, GTF2I, ITGA3, RETSAT, TMEM200A, GAS1, CREG1, FRZB, EPHX1, KLF5, FDX1, PON2, CCDC69, ACAT1, MYLIP, ADIRF, UBA52, APOC1, CALN1, NMNAT2, TKFC, FCGR3A, RGS2, LYVE1, LTBP2, AMDHD1, SCARB1, FSTL3, APOD, LAMP2, ERGIC1, KLK1, DNASE1L3, PGAM1, ALDH2, PLEKHA5, FLOT1, HSP90AB1, C7, MREG, MTSS1, ALAD, LUZP2, VAT1L, NQO1, ENPP2, ANO4, C1QA, PBX3, HOXA5, ADAMTS1, WNT4, ZNF10, NPTX1, TOB1, SLC26A1, LRATD1, ATP5F1B, PRMT9, PALLD, GPAM, FGF9, SLC16A9, TSPYL2, CAMK2N1, GSTA3, SCD, HLA-DQA1, CUTA, DAPL1, KLF4, APP, PHF10, SPI1, EEF1G, PRPS2, USP53, CDH2, NBL1, PTPRD, PHLDA1, ATRNL1, SMAGP, RARRES2, PRKCA, SORBS1, VSNL1, CAV1, GSTA4, DAZAP1, RACK1, OGT, C1QB, CCDC170, KLHL5, STAB1, DAB2, CNN1, FAM114A1, COX7C, SQSTM1, SGCE, EGR3, MFGE8, UGCG, ENTPD7, CCND2, ALAS1, ARMCX2, CYBB, DACH1, CARTPT, HS3ST3A1, GIMAP4, NDRG2, PDE5A, THBS1, CTSA, NFIL3, EMID1, MYL9, APCDD1, FADS1, PDK4, PSAP, PTPN7, MINAR1, MYL12B, TM7SF2, COL1A1, BTG2, SLC6A9, NPIPB15, FGF12, CYBA, SFRP2, ALDH3A2, DNAJA1, LRRC58, USP36, EZR, NDUFV2, LSS, PHLDB2, CBLN4, DHCR24, PRLR, KLK4, SHH, ECE1, S100A10, HSD17B4, LAPTM5, UQCRQ, OAF, ACSS2, FIBIN, CDC42SE1, LMOD1, LUM, GPX3, HSPA6, PSME1, PAMR1, SLC2A5, FCGBP, ARMCX3, IGFBP3, S100A9, MAGED1, CAMK1, FTL, ATP6V1E1, ZBTB21, FGF7, TH, SLC29A1, PRKD1, KCNJ5, H4C5, TNNT2, KIAA1210, STARD10, HSPB1, ASTN1, FDFT1, RSPO3, HSPE1, GOT1, SPTSSA, DEPP1, PLIN2, CYSLTR2, RANBP2, SDC4, ATP10A, ACO1, MS4A7, CTSC, PCSK1N, ATP5F1E, TNXB, NDUFC1, PCOLCE2, HLA-A, COX5B, MERTK, ITGB2, GEM, DNAJC12, SHC3, SLC40A1, FRMD6, PBXIP1, AIF1, GOLM1, ECHDC3, BEX3, TPD52L1, TYROBP, WDR45B, CIMIP2B, COL16A1, IFI6, EIF3M, RASD1, ABI3, ATP2B3, PTGES3, DNAI3, B2M, RIDA, DLG5, SCD5, JAZF1, BNC2, CAB39L, C11orf96, FXYD1, CTNNAL1, FADS2, CTSD, SNCG, EGFLAM, CHGB, SIRT1, DHCR7, PGM5, CHGA, ATP5PF, RBP1, SCPEP1, IGF1, POSTN, ADAMTSL1, CYP11B1, CCND3, TSPYL1, MFAP5, ACTR3, S100A11, MOB4, MGST1, AGTR1, CTH, ADGRF5, VCAN, SERPINF1, MFAP4, SH3BP5, NOP53, CDH23, DUSP16, PON1, PLEKHA6, CCL2, GRAMD1B, SCG2, KCNN2, SNX5, DNAJB1, ERN1, PARK7, TCEAL9, ATP5IF1, MCOLN3, BCO2, SOD3, TENM2, HSPA1A, STXBP5L, DECR1, CYP21A2, CYP3A7, TAGLN2, SLIT2, DBH, SQLE, SERP1, PEG3, PTMS, NT5DC2, VPS37B, PENK, COBLL1, NR2F1, CYP1B1, GALNT13, AP2M1, CCDC80, C19orf33, SDHA, GABARAPL1, HAND2, ALPL, C1QC, ACAT2, TNNC1, ELK1, PPIB, VEGFA, NPC2, NEFM, TMIGD3, SAP18, VSIG4, RANBP10, COX5A, NDUFB11, PRDX5, NRK, KCNK3, PTGDS, SFRP4, MARCKSL1, WHRN, FTH1, RAB11A, RHOB, HLA-DPB1, ADIPOR2, RORA, SC5D, CD14, NDEL1, FOXK2, HSPG2, S100A16, DHRS3, CASP9, NCAM1, CHCHD2, TIAM1, CALM3, CHRNA3, BOC, SLC1A3, TOB2, FKBP1A, CDKN1C, ZNF117, ISLR, LEF1, PEG10, CREBL2, CTHRC1, MRC2, INSIG1, ISCU, EEF2, NUPR1, PABIR3, HCST, SOD1, NUDC, HSPD1, NR4A3, PARM1, VIM, ARHGDIB, GSN
Column: 41467_2025_63912_MOESM4_ESM.xlsx-Supplementary_Data_6-gene

Genes (32): SLIT2, ANO4, ZNF331, UGCG, TAFA4, ATP10A, PLCL2, PCDH15, DACH1, SPOCK1, EML6, LRRC4C, PDZRN3, LUZP2, ATP1B3, CADM1, PLD5, AFF3, RGS7, ASTN1, ITGA1, VCAN, KHDRBS2, ST6GALNAC5, CALN1, COL15A1, HSD3B2, VSNL1, SYTL2, UST, VAT1L, MERTK
Column: 41467_2025_63912_MOESM4_ESM.xlsx-Supplementary_Data_7-GM1_ZG

Genes (41): WHR1, ZNF584, LDLR, CYP11A1, HMGCR, HSD17B12, CDH11, ITGA2, PNPLA3, SH3BP5, CYP11B1, INSIG1, AACS, SQLE, PRUNE2, HSD3B2, RALYL, HMGCS1, ACAT2, MVD, MAPK4, MSMO1, UBAP2, COL15A1, SKAP1, FADS1, CYP17A1, GSTA1, KCND2, SGK1, ACSS2, SCARB1, IDI1, PDE10A, FDPS, ELOVL6, SCD, LSS, FDFT1, ACLY, FLVCR1
Column: 41467_2025_63912_MOESM4_ESM.xlsx-Supplementary_Data_7-GM2_ZF1

Paper: PMC12501071 (part 1 of 2)
